Source: Rummagene, which extracts columns of genes from supplementary tables. Genes are given as human symbols even where the study used another organism, and not in the table's order.

Genes (430): RUSC1, TANC2, BRI3BP, SDHC, TM9SF3, FASTKD2, ZC3H11A, NCAPD2, ABCD3, LRPAP1, HNRNPLL, INTS2, KAT6A, THOC5, PHAX, MPC2, YIPF3, NCEH1, ABCA3, MLEC, ERP44, TEX2, NOMO2, NOL6, CC2D1B, PHKG2, PLPP6, PTPN1, HYOU1, IDH3G, EDEM3, PIP4K2A, TMEM259, CDKAL1, RAB8B, PDCD11, MPV17L2, RDH11, GET1, VAPA, CEP131, IQSEC1, AURKB, PATZ1, TMX3, CLTA, RAB9A, VAMP3, OCIAD1, CLPTM1, FKBP8, FAR1, ZNF579, AUP1, MBOAT2, HMOX1, WDR43, TIMM23, MT-ND5, MRPL13, SPATS2L, CAMLG, STX18, HNRNPR, SFXN2, TCAF1, CEP85, TOE1, CSRP2, KAT2A, SLC4A2, CNOT12, IKBIP, DNAJB12, HTRA2, DDX24, CHP1, SLC18B1, TGS1, UFL1, RCL1, OSBPL8, DPM1, RCC1L, APTX, CDC27, POLE3, GADD45GIP1, RBM28, ACAD11, ACSL3, PIGS, POGZ, SLC25A4, UTP25, MOXD1, SERINC1, SURF1, PDZD8, RSL1D1, KDSR, PRR14, SPCS1, SLC25A5, ABHD16A, MAN2B1, RER1, TMT1A, SCAMP3, EFR3A, NOTCH2, POR, OXA1L, DDX17, MAGT1, TM9SF4, ECPAS, MELK, WFS1, TIMM50, PHF8, SEC62, RIF1, MCM3AP, MED12, IMMT, MPDU1, KHDRBS1, NXF1, PLK1, SMPD4, TMEM126A, YIPF4, DDX5, POLE, PCM1, DGCR8, RADX, PRKACA, RDH14, TMEM214, TSPAN6, STAM, RAP1B, MGAT1, LRSAM1, SLC39A14, HADH, PRRC2B, MINK1, RHOT2, PHF6, COLGALT1, SNTB2, ODR4, REEP5, MYO1B, ADAM9, SENP3, IARS2, ESYT2, PIGT, C1orf174, ZFYVE27, TIMM13, SLC25A11, STRBP, BCAP29, RAB13, CYP20A1, CERS2, KCTD5, TOR1AIP1, CAMSAP2, PDIA5, LSS, POM121C, ZNF106, UTP20, CLTB, GALNT7, EPN1, RTKN, PQBP1, NIPBL, AGPAT1, DDX56, RETSAT, UBAP2L, SERPINH1, DHX33, DNAJC11, CEP170, RRP15, POLDIP2, DOCK1, PTRH2, GAN, STX12, SLC75A1, CLPTM1L, MRPL30, SUZ12, SCARB2, NCLN, POLR1F, JPH1, BCAS2, TFB1M, MRPS27, ATL2, SLC25A3, ABCC4, KRTCAP2, TTC39C, TRAF6, MRPL44, POFUT1, KIFAP3, PHC2, POLR2C, INPP4A, SLC16A1, ZNF622, RAD17, VMA21, DDX47, RNF20, UQCRC2, ATP6AP1, ANO6, MEAK7, MRPL32, BRD3, NOL7, MAN1A2, BLM, ELOVL5, CHCHD3, RDH10, GYG1, SLC29A1, KDM2B, POLR1A, URB1, KRI1, ABHD12, MGST3, TBC1D2B, MIPEP, HACL2, SLC30A9, DCAF13, ATP2A2, DHX9, FARP1, RPL7L1, ZNF512, ATP5MF, MRPS17, PRMT3, FRRS1, BACC1, RPUSD3, MFN2, HERC5, FARP2, MGST1, USP32, RPF1, RNF40, PDLIM7, FDFT1, MRPS2, PIGK, NSDHL, APOO, NFXL1, TSPAN3, TMUB1, PLOD1, URB2, RHBDD2, TRIM3, NF2, NUS1, SLC5A6, MVB12A, KIAA1671, USP19, ABCC1, SLC44A1, CFDP1, STOM, AKAP8, RHOG, HLA-A, MT-ATP6, MOGS, OSBPL3, BCL2L13, NSD1, POLR2A, NSA2, DDX52, NCAPD3, RAB21, PRPF4, P4HB, DDOST, SYVN1, PBRM1, SPCS2, RRP12, ERMP1, SEC61A2, SLC25A19, MED23, PEX13, DAD1, MTDH, CNBP, CYB5R3, SIMC1, APOOL, ZFR, MGST2, FTSJ1, KIDINS220, SPOUT1, MTX1, SLC12A2, PDLIM5, KDELR3, POLR2B, SLU7, GHDC, SLC1A5, SEC63, CERS1, ARHGAP5, DNAJC3, STARD3NL, SLC25A10, TMED3, GRAMD1A, MYBBP1A, NOP56, GTF2H3, TAMM41, YIF1B, GTF3C4, CYB5R1, BMS1, FANCD2, AQR, OSTC, HSD17B11, RAD23B, COLGALT2, UFSP2, SLC35B2, KIF20A, TRRAP, NDUFAF3, OXSM, NOA1, TRAM1, POLR1B, TBL2, COA7, RAB15, SRSF9, ATP5MK, CRK, DDX21, FMR1, ALG6, WDR37, KIAA2013, ERO1A, GPATCH2, L3MBTL2, COX6C, RAB12, STX8, MTRR, XXYLT1, TYW1, PIGG, EBP, MRPL22, NOL11, TMEM161A, LEMD3, PRORP, DMAP1, RAB32, SGPL1, SH2D4A, SCAMP4, LCOR, UTP6, CPT2, POLG, GNB2, ALKBH1, UGT8, TAPBP, RAB2A, TMEM245, HLA-C, LNPEP, PIP5K1A, PTPRF, NDUFS2, DDX55, NUP54, CYB5B, DONSON, GTF2H4, CD63, UQCC5, LMNB2, RPP25L, DIPK2A, NDUFA9, GBA1, PABPC1, PALS1
Column: oc5c00520_si_001.xlsx-Tab1_BRET_vs_Unlabled_control-Unnamed_1

Genes (1179): BAG2, HK1, ATP6V1C1, NDUFS5, EIF2B2, RFX5, MAP4, HGS, MINDY3, NOA1, ST13, CALR, GOLT1B, CBS, SLC39A14, PLOD2, IDH3B, ZNF281, ARIH2, UBXN6, KIF17, CFAP298, ATAD1, SEC62, CNOT10, RPS4X, ATP6V1H, EPB41, COXFA4, RPS16, EDRF1, CYCS, ECT2, ACYP1, PTCD1, CTTN, RABGGTA, CLCC1, RPS20, AURKA, FKBP8, MEAK7, VARS2, PDAP1, CD151, TSC1, MRPS2, ZGPAT, TPM3, RANGAP1, IPO13, RPS6KA4, NDUFA11, CNOT1, APP, APPL1, KIF16B, ARFIP2, DYNC2LI1, NPC1, MFSD1, ERAL1, FLCN, KIF5C, AGK, RPS6KB2, CAMSAP2, ERCC6L, NDUFAF4, RRAGA, SLC3A2, RALBP1, SEC11C, PCBD1, COMT, METTL5, NEMP1, MED12, PPM1A, ERMP1, RAB11FIP1, TPM4, EIF3K, TANC1, LGALS1, ABCB8, DLGAP5, PTGFRN, ZYX, EPS15L1, SEC31A, PPOX, EIF5, TRABD, KTN1, UBA6, ZSWIM8, MED16, HSP90B1, ATG13, RPS6KA1, NFIA, CAPRIN1, STRIP1, MBOAT2, NUF2, APOO, SNAPIN, LRRFIP1, PTPN12, SYVN1, ROMO1, SLC27A4, MVD, KPNB1, CRK, PHACTR4, TMED5, FIBP, ERGIC3, NUMB, NCBP1, RALGAPB, WNK2, S100A11, SMYD2, IRGQ, TM9SF1, CEP78, PFKFB2, PKN2, SPATS2, TPM1, ACSL3, KDSR, PLXNA1, PSME2, YWHAQ, GANAB, SLC4A7, SOS1, TRIM26, CAMK1, ANKLE2, CTU2, NUFIP2, BPNT2, B4GAT1, CHID1, ZC3H15, RPS19, PLEKHA5, MFN2, JPT2, LRBA, MSH3, VAC14, MGAT2, PELO, ASCC2, TNPO1, SMG7, RFC4, CHP1, LRSAM1, FKBP10, GRPEL1, PCYOX1L, PDCD4, CD276, SDE2, YES1, SEC23B, AFDN, AMOT, TST, SSR1, SDF2L1, IKBKB, DNAJB11, SCFD1, RIF1, AAGAB, SLC25A1, EIF3M, ERP44, RNASEL, COPG2, MAU2, RAB3GAP1, MIGA1, APOL2, PLS1, SPTLC1, EMC2, HAUS2, ALG1, UBE2Z, MTG1, ATXN3, EXD2, SPTBN2, MICALL1, AHNAK, LEMD3, TK1, BAG3, ARFGEF1, CDC42, CPNE2, BROX, EIF4G1, MTFMT, EHMT1, P4HB, MTM1, PHC2, VANGL1, GDAP1, CSE1L, UACA, LMF2, ATP6V0A1, SLMAP, WNK1, GSPT1, INF2, GPS1, MAP7, PSMD13, HECTD1, FMR1, GSTK1, NPTN, TBL2, TNRC6B, PTPN1, HDAC1, USP9X, C2orf69, PLOD1, DLG1, PDZD8, DSG2, SNX4, CARS1, RBPMS, RNF169, PIGK, ATP6AP1, SORT1, RETSAT, MYO1B, ATP5MK, SRGAP2, RRAGC, PABPC1, DIAPH3, PRRC1, NAA50, DRG1, MRPL58, PRUNE1, IKBIP, HSPA12A, NOMO1, KLC4, SLC12A2, GFM2, OXR1, RUSC1, PPP1R9B, TOR1B, COG7, VPS4B, REL, MGST3, GET3, TXLNG, HELZ, EPB41L2, AAAS, NCAPD2, SLC1A5, VPS26C, EXOC2, PRRC2B, HOOK1, SPG21, PHLDB2, MAP2K6, EFL1, CREG1, RPL13, GULP1, INA, APOBEC3C, AKT1S1, DNM1L, SCCPDH, TBC1D10A, RAN, PIGS, PLS3, FLNB, MEN1, MT-ATP6, RAPGEF2, CCDC50, POLR2L, CNOT12, DCTN2, RCL1, SCYL2, SMAD5, POGLUT3, ESYT1, NID1, LRRC8E, XPO1, TBC1D9B, NUDT8, BZW2, PALD1, GK, RAD23B, GGPS1, ACOT9, B4GALT1, ARAP1, LRRC8A, SWAP70, FOXK1, CNN3, IGF2R, AP3M2, ASPH, BCL10, TIMM17B, SEC24B, STK26, ACTN4, ZMAT2, TMEM259, USP19, TSPAN6, CSNK1G3, SH2D4A, RAB32, STK38, ATP5MF, SSR4, EPB41L5, COX7C, EIF4G3, EEF1E1, MTX3, PCM1, AIP, ZW10, HMGB3, PI4K2A, ATP5ME, COG5, CNEP1R1, FAM114A2, CAMSAP1, RPL23, SCYL1, PDLIM1, DYNC1LI1, TAB1, DCTN3, ABHD12, CIAPIN1, LIPA, BAIAP2L1, EIF2S2, SYDE1, TRAPPC12, PTK2, USP24, HACL2, RDH11, RPS19BP1, FLNA, POLE2, PLAA, CYB5R1, FNDC3A, GGA2, RB1CC1, ICMT, GNA11, SLC27A3, SNUPN, CBL, GPX8, MRPL22, EPB41L3, FANCI, CLASP1, ODR4, TMED9, STXBP3, ELL, PTGES2, PIP4P1, EEF1D, PRCP, GOLGA2, USP10, FRA10AC1, RDH10, GPX4, OTUD7B, CANX, ABCC1, PEX19, ZFP36L2, HSDL2, CHUK, CHEK1, DNAJB12, HSPBP1, IGBP1, UBE2M, PRC1, VAPA, GTPBP2, HK2, PPP2R1A, PDLIM5, ABCA3, PUS7L, RADX, SNX5, DNAJC8, SDR39U1, USP1, UNC45A, CCDC134, KIF5B, TSFM, ORC5, DPM1, MINPP1, MADD, CAB39, OSBPL11, HSD17B11, BOD1L1, GIT1, RPL26, TIMM17A, LLGL2, SHPRH, TUT4, CHCHD3, PRKAG1, SLC25A20, RCE1, EBP, VPS35, MOGS, PGM3, MTDH, FDXR, TBK1, TIMM29, RABGGTB, COG1, FAM3C, PTPRF, POFUT1, TTC39C, ABTB3, SLC38A1, STK39, PLEKHA1, RPS9, GLB1, RELA, PIGT, EIF2B4, TRAFD1, LDB1, EPS15, NUP153, LNPK, CLASP2, RTN3, NUP188, EXOSC6, ACBD3, CCDC51, IFT54, PLIN3, PPP4R2, FBXO3, SEC61B, EPM2A, PTK7, TNPO3, TMTC3, XPO7, ALG14, EXOC7, MAP1A, SCRIB, PRKAA2, IPO8, VPS11, TRAM1, EMD, ARFGAP1, SUN1, MAVS, SEL1L, TPD52L2, PAFAH1B2, FBXL18, F11R, MRPL41, PALS2, RAB13, ARHGAP5, ATL3, CDK1, GRAMD1A, CUTC, ISCU, SEC16A, MAN2C1, SESN2, CLTA, MAGED2, HAUS6, BRAT1, CEP97, DHCR7, UBE3C, CC2D1B, FLII, CHML, CASKIN2, PASK, EMC8, DCTN5, SH3GLB2, BAG6, WDR54, SLC7A2, JAKMIP2, LMNB1, NHERF1, SLC12A6, AFG2B, MAPK1, NCSTN, FHOD1, POLRMT, HJURP, RITA1, WDR62, RPS3, ARMC8, ALDH3A2, INTS8, MRPS7, ABT1, PRRC2A, SCP2, SERPINH1, TBC1D2B, RPS18, BUD31, NF1, MKRN2, TYW1, AK4, EXOC8, RASA1, ATP2A2, ATXN2L, HECTD3, LRPAP1, UBE2S, NIPSNAP3A, OCIAD1, OSBP, TRIP10, RIDA, DENR, MAEA, MAN1A1, PITHD1, PIP4K2C, DCAF15, DNAJC3, NHERF2, EIF4B, ARHGEF40, TTC1, RPL10, SMPD4, ZCCHC3, ACOX1, PLD3, SRP68, ECI2, PALS1, HAUS8, TENT4A, CHMP4B, TLN1, TMED4, CARD19, DIABLO, FANCD2, AHR, HMOX1, TSG101, USP38, ALKBH4, LAMTOR1, DMD, TRMT6, STIM1, ANKHD1, NDUFA8, AGTPBP1, TOM1, POGZ, WASF1, CIRBP, HMMR, ARPC2, LIMA1, ITSN2, NIBAN2, LMNB2, TACC3, GOLPH3, PHKG2, GORASP2, SPAG9, AKAP1, CKAP2, CRKL, CCNB2, UQCC1, DBN1, HSD17B7, PRRC2C, LDLR, DAD1, VPS33A, PGM5, GTSE1, VAV2, MAP7D3, GRK2, UBLCP1, ATL2, MAGT1, PRORP, ZNF598, REPS1, TMED3, KAT2A, RAB3GAP2, PDIA5, GLE1, MYO1D, PCBP3, EMC7, MIA3, HYPK, PHKA1, TBC1D22A, RCN2, TCEAL4, KDM2A, TOMM70, USO1, TTC28, MIER1, AUH, XXYLT1, ANK3, PSMG1, PI4K2B, SDF4, SAR1A, FLAD1, UBAP2, RINT1, URGCP, PGM2L1, UTRN, UFL1, TOR1A, CDK6, AKAP12, ZFPL1, COQ8B, SPTBN1, PLEC, UPF2, PREP, PPP1R8, TSPAN3, DENND4C, POLG, XPO5, SDCBP, ARMH3, MELK, CTSA, MRPS12, STOM, FAM169A, MTERF3, NAA80, CCDC85C, LMAN1, PDLIM7, NAP1L4, TAF7, HDAC3, ABL2, EDEM3, PSMD6, CDC25C, NELFCD, MTMR6, AKAP9, DNAJC11, ERBIN, R3HDM1, CUX1, TBC1D15, OSBPL3, MAPRE2, ZYG11B, SPG11, DTYMK, ERGIC1, LRRC57, WDR47, PSMB1, TFCP2, BCL2L13, RRM2, PRKAR2A, IGSF8, NAA25, URB2, WWOX, PTPA, MYO6, PCNT, AGAP3, PAFAH1B3, PLA2G4A, TMX4, PARL, MPST, LIMS1, LPCAT1, RAD17, GTF2H3, SMG9, TXNDC12, PACSIN2, SH3GLB1, SEC63, NDC1, RAD54L2, MVB12A, MYL6, VPS25, NEK7, ERO1A, UGT8, SLC75A1, RPS27, SNX9, BIRC6, SPNS1, ARHGAP35, CYB5R3, SNRPB2, UNK, ATG7, SCAF11, JMJD4, LSS, PPFIA1, RIPK1, SNAP47, NAGLU, SNAPC4, BACC1, RPS11, UAP1, STX5, PDIA4, VAT1, WASHC4, ECPAS, SLC25A17, EXOC6, HLA-A, TPCN1, HMBS, IRS4, NOTCH2, RALGAPA1, TTI1, HDHD3, MRPL23, PDCD2L, SLC7A1, GRB10, PGRMC1, CNOT3, MLEC, NUP107, UBE2D3, WASL, CLPTM1, YTHDF2, TMPO, COG6, LNPEP, HSPA13, EIF3E, HYOU1, DDRGK1, COPS7B, HDGF, RAP1GDS1, RAB21, KTI12, AURKB, STAM, TAOK2, TPX2, SPAST, EME1, ARAF, BRD3, CALU, RMDN3, MRPS24, QSER1, EMC1, ARID1A, CERS6, PURA, SND1, KYAT3, GOLGA5, LYPLAL1, TXLNA, NUP214, P3H1, SEC61A1, PDIA6, METTL16, PBDC1, MT-CO3, CTR9, PLOD3, PQBP1, SEC24D, COLGALT2, GNG5, IWS1, SMYD5, PSPH, EEF1G, CHEK2, CRTAP, ARHGAP21, RAPGEF6, NCAM1, MICAL3, CHCHD6, RAB10, DPF2, MACO1, SIGMAR1, DMXL1, PSMD1, OPA1, LRRC59, RUFY1, PABPC4, SLC39A7, MAP2K4, CAST, P4HA1, TOMM34, PKN1, ATG9A, PKP4, ZFYVE26, KIF20A, CNTRL, SAPCD2, NSD1, VPS51, CEP170, LMNA, CDC42BPB, RRBP1, ELMOD2, PIK3R4, DNAJC10, MCM10, SMAD2, TMEM245, ITPK1, KIF2A, PTP4A1, MAP1B, WDR6, MED24, HLA-C, EXOC4, TOMM20, FRMD8, LYPLA1, CENPP, STXBP2, CDS2, AMFR, MANF, TECR, VPS50, TMEM214, COX4I1, FKBP15, DIAPH2, GAK, SRA1, SNRPA, NFXL1, ENY2, RHOG, DOCK6, ESPL1, NT5C3B, PTRH1, JMY, AKT2, RCN1, ARFGEF2, ZMYM3, ABRAXAS2, TADA3, GALNT2, FASTKD5, RHBDD2, MON2, NUDCD3, MRPL13, MID1, PRKCI, PDLIM3, TRAF6, SYNE2, PI4KA, OSBPL6, HAUS5, SEC24C, TMEM201, UBAP2L, GBA1, RPUSD3, MLF1, STK38L, ALG8, YTHDF3, MPP1, AKT1, PDIA3, PPP3CA, ATP6V0A2, RELCH, PLPP6, KIAA1671, FAF2, FASTKD2, NUP133, CDK5RAP3, TRAPPC9, AASDHPPT, TXNDC5, MAPKAPK2, NDUFB4, BRD4, HAUS7, POR, EHD1, SURF4, TTI2, IPO7, RPN1, WASHC2A, ACADSB, TEX2, TBC1D5, LIN7C, BSG, PJA1, CIZ1, NFKB1, SYNE3, HDDC2, CDKN2A, UBQLN4, NME2, RAC3, INPPL1, LAGE3, KLRG2, AMOTL1, PHLDB3, PTGR3, FDFT1, GNAI1, RHOT2, MPP7, ABCD3, LYPLA2, RAB14, MIEF1, ARHGAP17, BMP2K, NDUFS3, PRMT3, ZPR1, SURF2, TOR1AIP2, TJP1, GOPC, CYB5B, GAPVD1, PARD3, CTNNBL1, NHSL3, PLXNB2, JPH1, MTPAP, MTOR, USP47, RNF214, RPL21, PCYOX1, DDX39A, NAPA, CCDC47, PTPN23, ZC2HC1A, MINK1, TYK2, CLCN7, SHTN1, NUDT16, TNIK, OTUD4, TRIP12, RTCA, AKAP13, COPS4, FKBP2, ARL13B, FHIP2A, STEAP3, CKAP4, GTPBP10, FAM234B, UBR1, TTK, PIP4K2B, ESYT2, CYBA, PHLDB1, GRK6, AVEN, WRAP73, CNP, RIPOR1, KIDINS220, CTTNBP2NL, ADAT3, UBXN4, GXYLT1, STAMBP, CCDC93, DNAJB4, ADD2, GGCX, CC2D1A, FOCAD, RAB11B, PPP4R1, EXOC5, NUP155, LANCL2, SCO1, TMEM192, EDF1, MTX1, DOCK1, HM13, CUL4B, TOR3A, UFSP2, SH3BP1, FPGS, CYRIB, RPL18A, ARL8B, GHDC, DNAAF5, YME1L1, POM121C, GBF1, N4BP1, MMS19, HDHD2, TMX3, PRKCSH, UQCRFS1, RTN4, MPRIP, H6PD, TNRC6A, MRPL11, SGF29, STMN1, LRFN1, WDR45B, PDK3, IPO4, MRPL57, UGGT1, COG4, LLGL1, CNNM3, POLL, IBTK, GPCPD1, TMEM33, TMOD3, TOR1AIP1, PALLD, SLC16A1, RANBP3, KIF11, NDUFA13, TUT1, STK11IP, SENP1, CEP170B, TCAF1, ADAM9, RAB2A, NCLN, FECH, WDR91, ARL3, FBXO21, CPT1A
Column: oc5c00520_si_001.xlsx-Tab2_BL_vs_Unlabeld_control-Unnamed_1

Genes (87): PREB, STX17, ALDH3A2, BCL2, SSR1, CANX, PIGA, SQLE, DERL1, DPM1, RYR3, SEC61A2, CYP2E1, SEC61A1, RYR2, CYP4V2, PSENEN, CYB5A, RHBDF1, SERP1, SCAP, UBE2J1, ATL1, UBAC2, CYP1A1, ITPR3, DPM2, APH1A, ATP2A1, HMGCR, SSR4, SEC61B, STIM1, TBXAS1, ATL2, CYP26A1, SEC62, CYP26B1, ATL3, DERL3, SEC61G, CYP2S1, STIM2, INSIG1, EDEM1, CYP39A1, CYP2R1, RTN1, SSR3, DERL2, PIGH, RHBDF2, RNF139, HMOX1, SEC63, SPAST, CYP3A7, RTN2, RNF170, SYVN1, ATP2A3, ITPR2, DPM3, AMFR, AUP1, CYP2J2, RYR1, PIGC, RTN3, SREBF1, CYP4X1, POR, ATP2A2, HERPUD1, SSR2, SELENOS, RTN4, CYP2U1, SREBF2, CYP46A1, CYP1B1, CYP51A1, ERLIN2, SEL1L, CYP2D6, ERLIN1, DHCR7
Column: oc5c00520_si_001.xlsx-Tab3_TPs_and_FPs-TP; oc5c00520_si_002.xlsx-Tab4_TPs_and_FPs-TP

Genes (169): MRPL9, MRPL2, CS, MRPS5, PDHX, POLG2, MRPS33, DAP3, MRPL28, DNAJA3, SSBP1, MRPS31, MRPL54, MRPS30, MRPL30, MRPS15, NARS2, LRPPRC, MRPL13, MRPS17, KARS1, MRPS24, ERAL1, MRPL24, BCKDHB, MDH2, MRPS27, PDK1, DBT, ACAT1, MRPL3, HMGCL, BRCA1, MRPS2, MRPL32, SUCLA2, MRPL49, MRPL4, MRPS14, AARS2, MRPS21, TST, MRPS35, HSPA9, MRPL17, DLAT, PARS2, VARS2, PDK2, MRPL35, MRPL44, TWNK, HIBADH, MRPL15, MRPL22, MRPL50, IARS2, OAT, MRPS28, PDK3, MRPS10, SUCLG1, MRPL19, MRPL20, MRPL55, MRPS23, MRPL43, MRPL45, TFAM, KGD4, MRPS18B, DHX30, MRPL51, MRPL33, SHMT2, MRPL11, MRPL21, IVD, WARS2, MRPL34, MRPS11, IDH2, POLG, MRPL52, GCDH, ALDH4A1, EARS2, MRPL38, CPS1, MRPS34, MRPL10, CLPX, POLRMT, MRPL41, OGDHL, ETHE1, SUPV3L1, MRPL16, MRPL27, LONP1, IDH3B, MRPL57, YARS2, MRPS18A, MRPL53, MRPL18, HADHA, MCCC2, DARS2, PDHB, GLDC, RARS2, MRPL14, PDK4, AMT, PDP1, ACAD8, MRPS25, DLD, MRPL48, GCSH, LARS2, IDH3G, FH, PDP2, DLST, HSPD1, MRPL47, GLUD1, ACO2, MRPS16, MRPL1, MRPL42, MRPL36, PDPR, MRPS7, HARS2, FARS2, HSD17B10, BCKDK, IDH3A, CARS2, MRPS9, BCKDHA, OGDH, PDHA1, MRPS6, TFB2M, PRODH, TARS2, MRPL39, MRPL46, SUCLG2, MRPL37, POLDIP2, MRPL40, MRPS22, ACADSB, MRPS12, MCCC1, MARS2, ALDH6A1, BCAT2, MRPL23, MRPL12, HIBCH, DECR1, SARS2, MRPS26
Column: oc5c00520_si_001.xlsx-Tab3_TPs_and_FPs-FP

Genes (422): TRIP13, CDYL, MAN1A1, AP1S3, HAX1, TIMCC, IPO5, FLAD1, ATP2B4, GOLGA3, HK1, SCRIB, COG5, ABCB8, SF3B2, SLC12A9, DTD1, CHID1, DENND4A, SNRPB, PCNT, BAG6, TFAM, EEA1, DLG1, PTPN23, MTOR, MANBAL, RAB5B, PLD1, ADD3, ALG8, MIOS, MARS2, NBAS, SPTBN1, CLCN7, LRRC40, ATP6AP1, SLC35E1, NEK3, NAA30, RPL35A, FDFT1, IMMT, MAZ, LSS, NUCB1, ASPH, APP, PTGFRN, MAP4K4, PCM1, WNK2, BRD4, ANLN, HAUS5, SEH1L, MCM10, SLC25A1, INTS11, MYO3B, RPS20, STRN3, SNAPIN, PLPBP, CKAP2, UBAP2L, EHBP1, RPL10A, ATL2, STX17, GCC2, MRPS24, TASOR, DSG2, TLN1, BCL2L13, CLN6, CPD, USP47, MSI2, SEC62, EXOC6B, USP34, SDK2, CUL5, ALG3, HCCS, TFB2M, SMAD2, SUN1, SCYL2, TRAP1, FUCA1, POGZ, TWF1, ZW10, STIM1, CAMSAP3, NUP85, RRAGA, LRRFIP1, CEP135, PDK3, OVCA2, ACSL1, CDK5RAP3, STX4, PRR12, PEX19, OSBPL6, UTRN, CKAP5, PELP1, SEL1L, EIF2B4, LAMP2, EDRF1, HPS6, IQGAP2, NUF2, MTFP1, HK2, CHD7, TPM3, BSG, NHERF1, AKAP12, TUT4, PLEKHA5, CCDC85C, IFI30, IKBKB, CNOT1, VANGL1, GPRASP2, CASP8, RRAGC, RBM24, PIP4P1, SCD5, SRP19, ARFGEF1, ATAD3A, UQCRH, PRRC2A, CDK2, JUN, RAB33B, TRIP4, NHSL3, FMC1, CSNK1G3, SHPRH, TEDC1, DTNA, CPT1A, IGSF8, SEC22A, DST, ISL2, NUCB2, TRIO, GPD2, CHML, ARHGAP8, FLNB, EDC4, VPS35, CDK6, PDIA6, MPI, ABCF3, CIP2A, FLNA, LETMD1, CYB5R3, DHX40, CYB5B, CEP170, PUS1, UBE2Z, NDUFB5, SENP1, NHERF2, SEC11A, CEP350, TBC1D5, PI4KA, MACROD1, ATP7A, IGF1R, KIF5C, GOLGA2, DPCD, CKAP4, ATP13A1, SMG1, AUP1, PPOX, ATP6V0A1, PTPN1, IPO13, OSBPL10, NRF1, GOLGB1, ATAD1, DBN1, CDC73, CNOT12, NCAPH2, PPM1G, ADAR, GTSE1, CNPY2, TPD52L2, PPP1R9B, BLOC1S1, HLA-C, LRRC8D, NCAPG2, BUB1, SLC29A1, KLC2, RMND1, TRIP11, IFT54, IPO7, EBP, NUMB, SPRYD7, CREG1, SLC39A10, MRPS26, HSPA13, CNOT3, SLC39A14, TMEM214, ARHGEF1, ARMCX3, RPP14, ARFIP1, STXBP4, PACSIN3, EPB41L2, TMCC3, CYB5R1, PIP5K1A, MCM5, PRKRA, REPS1, SEC24B, DLGAP5, HM13, ARL8A, SLC35B2, TXNDC5, XPO4, PLEKHA1, ARFGEF3, GCN1, CCDC12, INPPL1, TACC3, COQ6, EXOC6, NECAP1, JPT2, SCO2, MIEF1, OBI1, METTL2B, MAPK4, MMS19, CASKIN2, CEP170B, HIP1R, PHF21A, SLC35F6, LRBA, DUS1L, KIDINS220, ATG9A, PRRC2C, CD276, MAPK1, OPA3, TTLL12, POP7, PRKAA1, TACO1, COX4I1, MELK, NOTCH2, DECR1, TMEM192, INF2, WDR26, VPS4B, CNEP1R1, PPFIA1, RUFY1, RCN1, LDHAL6B, TCAF1, PRCP, OPA1, AKAP1, DNM1L, KIF21A, UBAP2, RPS6KA1, OGFOD3, PLEC, MFN2, TP53BP1, BOD1L1, EIF4ENIF1, AP1S1, RAB11FIP1, IDH2, PVR, MGAT1, HAUS6, BTAF1, PALM2AKAP2, MED16, GAK, HTT, KIF4A, MTFMT, CDC37, QTRT2, B4GALT7, TRMT6, C1orf226, RXRB, VPS29, GLG1, BCR, CTBP1, GGA2, PUM1, TUBGCP4, CDC42BPB, LIN7C, SH3GL1, DNAJC10, LRPAP1, TBC1D4, ERO1A, MPZL1, TNPO2, MRPL16, XPO7, CHMP7, SEC16A, ATXN10, DIAPH3, MVB12A, STEAP3, CHP1, OGFR, SSR1, TRUB1, TPR, CD99, TDRD7, TSC2, DIDO1, TRAPPC8, NPC1, MON1A, LRRC8C, ARHGAP35, SPTAN1, OBSL1, ERC1, OR5AC2, CARMIL1, MACF1, PPP1R3D, PHLDB1, GNG5, COLEC12, IRS4, MORC3, RRBP1, OGT, RIOK1, AFDN, UBE2E2, FOXK2, NLRX1, SLC25A12, GHDC, RPL10, MRPL23, PBXIP1, RAPGEF2, PDZD8, KIF5B, SH3PXD2B, FOCAD, NDC80, RAB14, CDK16, VPS35L, COA7, ACTN4, DNAJC17, PSMD7, UBE4A, AIDA, PIKFYVE, CHCHD3, RDH11, SWAP70, ICMT, KCMF1, HMOX2
Column: oc5c00520_si_002.xlsx-Tab1_BL_induced_background-Unnamed_1

Genes (1191): PHF5A, GID4, CFL1, GNL2, IFT56, FRYL, ABHD16A, PCCB, EIF5A, RBM6, GANAB, PRDX4, PRKDC, KIF1C, RAB13, PPAN, MYH9, TRIP4, RPS14, DAPK3, RADIL, PRKD1, ENO2, HNRNPA3, CHAF1B, GRAMD1A, EEFSEC, ATP13A1, INPP5F, LSM5, PRKACB, NSA2, INO80B, ORMDL1, ATP6V1B2, RPS26, RPL14, DOCK7, LACTB, GTPBP1, VPS13C, HNRNPUL2, CMTR1, RRP15, POLR2A, SRSF6, SLC39A7, KRT8, TBC1D9B, RING1, MLST8, TRAPPC6B, SEC13, DDX41, NDOR1, BLMH, SSBP1, SRSF11, PRMT5, AP3M1, ESD, NMNAT1, DNTTIP2, UBR1, TBK1, DAZAP1, SRSF4, FLNA, SRBD1, DMXL1, PDCD11, MRPL19, SRSF7, C11orf98, SYNCRIP, NPHP3, RPF2, ACTA1, DHCR7, DESI1, PYGB, RMI2, TRIM32, EIF2D, DOLPP1, ELAC2, IGHMBP2, KRT77, RAB3GAP2, HNRNPA2B1, POLR2B, ELMO2, USP36, IARS1, RTN4IP1, RRAGA, ARFGEF1, PSMB4, OSBPL1A, CUL2, MRTO4, ENDOG, EMC8, KIF16B, NOL11, PRMT1, NMD3, H1-3, DCAKD, RPL29, UTP25, THAP12, IGF2BP3, GMPR2, PHETA1, SENP1, DARS1, SACS, ARPC1A, TOE1, NDUFA11, CHMP2B, TRAPPC13, ZNG1A, RPL34, SNRPG, TELO2, RPAP2, PRR14, LEMD3, MCM6, CAD, BCKDHA, TRAPPC9, AGAP3, IMP4, MARK1, BPIFA3, SPMIP6, MAP4K4, ELP2, DDX31, PRTFDC1, EP400, LIG3, DIS3, RDH11, SEC23A, EMG1, CYP51A1, ANAPC10, GDAP1, ZCCHC17, MINK1, CLTC, JADE1, AP1G2, TRA2B, MRPS24, OGA, RBM39, MOV10, RRM1, UBR2, DCAF13, PIGT, VPS11, NUP133, CKAP2, BAIAP2L1, SLC30A7, H1-4, FAHD2A, ABCF2, NIPSNAP3A, CHEK1, CLCN7, CDC42BPB, FARP2, ESPL1, SAV1, UHRF1, DENND4C, DNA2, HACL2, DNAJC13, DYNC2LI1, DICER1, RPS19BP1, HNRNPA1, TMEM138, SF3B3, TMEM131, LAMC1, DNAAF10, DNMT3B, MKI67, GEMIN4, WDR12, SRSF9, TIA1, CBX4, TRABD, FSCN1, TUBB6, EFTUD2, DDX46, TXNRD1, INTS3, CEPT1, STKLD1, ERCC2, POLR3A, AP2S1, APOBEC3B, WDR5, SPTLC2, BMS1, OBI1, CELF1, DDB2, RANBP2, MTF2, IFRD2, SEPTIN8, TYW1, THOC6, TUT7, FASN, TBC1D15, NID1, SMCHD1, SRSF3, NUP214, PIK3R4, PABPC4, YWHAH, ATG2A, DPH7, CYFIP1, RPS24, IGF2BP1, ATP5F1C, NUP155, TRIP12, U2SURP, ANAPC4, RRP1B, ZNF787, TBP, CSNK1D, DHX9, CDC20, KIF18B, FPGT, CLP1, LDLRAP1, HNRNPAB, UGT8, RECQL5, ALDH1L2, YTHDC1, THRAP3, SETDB1, LLPH, EIF2AK4, PRPS2, SH3BGRL2, ANKRD52, FADD, KDSR, MPHOSPH8, ZFAND1, VARS1, GFM1, NPM3, ABCD3, ABCB6, SIPA1L1, EIF5B, FARSB, RPL7, OXSM, NAE1, TRAPPC4, ALDH16A1, TRAPPC10, DDX18, PSRC1, TMEM33, BCLAF1, NDUFB4, PIKFYVE, DDT, ZNF512, ZNF518B, SKIC3, PC, UTP4, S100A7, RABGAP1L, CDC7, ADAM9, C1orf35, KLHL22, MAGT1, DNM3, DDX21, AGL, MAP3K4, RPL8, PARS2, BABAM2, SLC35B1, POGZ, PEX16, GPSM1, MT-ND4, ITPR2, HDLBP, MRPL3, ALDH18A1, TOP3B, DDX51, FRMD8, ATIC, GATAD2A, FKBP1A, RPL15, MID1, MYO1D, COPA, MCM9, KCTD3, RPL13A, MCM7, TMED3, NKAP, NSUN5, CPSF1, SYNE2, DPM1, EIF1, RPL9, MYO5A, ITPRIP, PRP4K, IGFBP3, SHPRH, FAH, WDR36, AACS, SDHA, LDB1, CUL1, GLUL, SRM, G6PD, ANAPC5, OTUD4, KIF2A, ZZEF1, DDX55, CAPN5, KEAP1, RPL18, SLC27A4, DHX30, LMBRD2, RBM28, S100A9, TRMT6, SMG5, AHCY, FAM120A, NCAPH, EIF3B, RBM22, SOAT1, MRPS15, POLRMT, SREK1, MLLT1, PRPF38A, POLG, RPL12, KDM2A, NEK9, POLR3B, CLUH, SEC24A, RNF138, PPP6C, DHX8, TLK2, CSTF1, WDR70, RP9, JCHAIN, NR2C2AP, ACLY, RAD54B, SLC9A6, MOSPD2, FPGS, WRAP73, IP6K1, EMC10, EPPK1, PLCG1, MTOR, TDRD3, AP1G1, ASPM, GDI2, PIP5K1A, POLR1A, RB1CC1, GULP1, NLE1, ACACA, ATRX, GPHN, ARL1, COL10A1, MED16, GATAD1, MRPS2, EIF3I, NF1, NUP160, RPF1, TP53, HNRNPH2, SLC25A10, AKAP10, FAF2, PTPN2, XRN2, TRIP13, PRMT3, PREB, OSBPL8, RAB22A, TTC28, ABCF1, ARF4, AMFR, URB2, TRIO, DGCR8, DHX33, BEND3, KPLCE, DCPS, TBCD, UTP3, TOP3A, G3BP2, ZMYM3, NPM1, CRNKL1, ROCK2, AP2A2, DNAJC30, MAP3K2, RSBN1L, LANCL1, USP9X, GARS1, POFUT1, RTCB, CFAP20, LENG8, TTC27, RARS1, TANGO6, GNB1, MRPS9, DIS3L, BAZ1A, CDCA5, PTBP1, HERC2, SETD2, GSK3B, USP13, FAM133B, RPS8, NUFIP1, OSBP, AIMP2, KIF1A, RPL23A, DNPEP, MYH10, WDR91, WDR41, CAPN15, ABCB7, DDX3X, PPIL2, TRUB2, RBM12B, WDR18, AURKAIP1, TRA2A, C15orf61, SNIP1, DDX47, DIMT1, NT5DC2, MRPS5, RPS11, MTPAP, TEX10, TBCB, SLC25A11, DCPH1, PRKAR2B, HLTF, CAMK2D, POLR1D, PFKL, DIP2B, ENGASE, IPO8, INPP5E, CAMK2G, STIM2, BCAT2, NUP98, SLC19A2, DDX56, RBBP6, LMNB2, SLC35E1, FANCD2, FLCN, STT3B, POM121, SRSF10, AMPD2, INTS5, MTFMT, ZFYVE26, MCM4, THOC5, VRK2, UFSP2, CLASRP, TSR1, RECQL, DARS2, SMG1, TTL, YTHDC2, NKRF, THUMPD3, MCM3AP, PPIB, VPS16, PDE4DIP, ITCH, SREBF2, EIF2AK2, SEC23B, KNTC1, DEGS1, NOL10, HEATR1, DGUOK, ATR, DDX1, ZWILCH, ZNF689, BANF1, MARS1, UTP20, SARS2, SNRNP40, MPP1, PRPS1, RAP1A, SHCBP1, JPH1, LYZ, PKM, WDR43, ATG2B, FADS1, LGALS3BP, TSLIG3C, RAB9A, TFIP11, GSR, PHKB, AQR, OXCT1, VCPIP1, ATG4B, UBLCP1, COX11, OSBPL11, CHAF1A, MRPS22, TFCP2, GRPEL2, AP3D1, SUN1, ACAD10, H6PD, GSN, CERS1, MYO1E, ARFGEF2, CPSF7, ARPC1B, RPL27A, ANAPC1, HNRNPF, LUC7L3, HMGCS1, ZNF48, PLK1, FMR1, NUB1, TAOK1, GTPBP6, DNAJB6, VPS18, SPATS2L, CORO1C, MTERF3, ASNS, ACOX3, ILF2, GTF2H1, UGGT1, MRPL15, TRRAP, ESYT1, LARS1, XPR1, REXO4, NRDE2, UPF2, BCKDHB, STK38, MRPS18A, PGAM5, SEC24B, RPP25L, POP5, CCZ1, SPTLC1, ZFR, NKTR, OCRL, FAM91A1, PARP2, TTF2, CDC45, HP1BP3, SRPK2, DMAP1, CSRP2, BIRC6, ARHGEF7, HNRNPH1, LTF, CPSF4, RPTOR, RPS6, SETX, GNE, NUP107, MCCC1, TRAPPC12, URGCP, SEC31A, FARSA, SKIC2, CALML5, METAP1, FASTKD2, VPS26B, EME1, RSL24D1, RPS3, RASSF2, MALSU1, TRAF2, MRPL38, DDX28, AIG1, NBAS, WDR24, CSK, TRIM26, RNF123, CENPC, POLD2, ELP1, GYS1, DDX20, RPS4X, NOB1, EIF2S1, UBE2T, SRSF1, MTAP, GNPNAT1, ARHGEF40, EPAS1, CENPF, TTLL12, IFT172, HNRNPR, CEBPZ, TXNDC16, LSM12, UBE3C, PDCL, PIN1, ATP2A2, WDR46, PFKP, DNAJA2, KDELR3, NUP37, GTPBP4, DVL1, TBL2, LORICRIN, YOD1, DPP9, EIF6, LTV1, ABCF3, MTREX, WDR74, SV2A, MIOS, MTIF2, LARS2, SACM1L, ALG10, MTRR, ERLIN2, MYCBP2, TSC2, MAOA, PDE12, ERCC3, SRCAP, NCKIPSD, WASHC4, RALY, INAVA, DHDDS, ARRDC1, METTL9, GNL3, SEC63, VANGL1, MTO1, ARF6, KAT5, MYDGF, LARP7, RRP9, GATB, ASCC1, ILF3, SMS, ALB, CORO1A, TENT4A, FASTKD5, RBMX, UTP15, KDM5A, FCF1, HDAC3, NUP85, EIF4A1, PYCR3, TTC39C, ELP3, COIL, ZC3HAV1, PFKM, S100A8, MARK2, PES1, SEC61A1, SIPA1L3, RICTOR, FABP5, DDX27, ARRB2, MRPL4, SND1, CSNK1E, SMC5, TUFM, PYGL, TAF15, GNL3L, RANBP6, ARAF, SMU1, NARS1, WDR75, EXOSC10, ACTR8, UCK1, PPP2R2A, ACSL3, DOCK11, NT5C3A, ALKBH1, U2AF1, MIPEP, DCP2, MTR, SORBS3, CEP250, NUP188, FBL, TYMS, DCLK1, SACK1H, PEX1, RPN1, FAR1, BCORL1, AHCTF1, HNRNPU, PUS3, ANKFY1, WDR48, DNAJA1, HNRNPH3, RPL7L1, CDC23, TCF25, TWF2, GAPDH, PSMA6, RCL1, EML3, EDC3, DHX36, OGDH, PLRG1, GIT1, USP32, ERCC6L, REL, ARGLU1, WDR4, SRSF5, URB1, FN3KRP, RPL36A, PREPL, USP24, NOL6, MOGS, POLA2, BAZ2A, NANS, NAT10, SH3BGRL, HNRNPA0, CFI, MTA3, NHP2, CDC42BPA, PWP1, TFB1M, DKC1, PAICS, METTL16, DTL, KIF14, MAGED1, TACO1, EIF2A, PUM3, RFC1, PIK3C3, HTT, AP2B1, NEURL4, MYO1B, APOBEC3C, SLC4A2, VPS13A, DUT, SCD, TTN, APEH, DIP2A, DDX49, EEF1A2, ATP2C1, ETF1, LBR, TULP3, SLC25A35, TUBGCP3, LMF2, AAAS, PWP2, STX18, ARHGDIA, NAGLU, IMPACT, MRPL37, BOP1, ERAL1, SCPEP1, NIFK, PISD, MYO9B, MARK4, QARS1, GEMIN5, SMC4, PHC2, GLUD1, MAK16, PAFAH1B1, XRN1, TRAPPC2L, BRIX1, SEC24D, DHCR24, FTSJ3, PHKA1, CSNK2A1, KYAT3, MALT1, DNMT1, TRAPPC11, CARM1, NUP210, RRS1, SUPT20H, SH3PXD2A, NF2, FXR1, MAP3K20, CPNE8, PKN2, MRPL39, SMC1A, ABCB1, PTCD3, GNB1L, HNRNPDL, GMDS, CFL2, GRSF1, ZCCHC3, UPF1, CSDE1, ITPR3, PRKD2, RPL24, RPL4, TAMM41, SPIN1, AKAP8L, FHL1, SEH1L, PRPF8, EEF2K, UTP6, RSL1D1, WASHC5, WDFY1, ZNF106, ZNRD2, PRKCD, DDX5, ILK, RPL13, HUWE1, CTH, HNRNPLL, DOCK4, FNDC3A, XIAP, YTHDF2, SAFB, RCC2, HLCS, TDRKH, RAF1, TRMT5, FXR2, TRIM25, PHKA2, TONSL, CAAP1, LZTR1, ZMYM2, POP7, RIOK1, PTDSS1, PRPF19, UTP18, ACADS, AFG2B, GLDC, PPIG, EPRS1, GTF3C4, SNRNP200, USP16, RPL7A, HNRNPC, KIDINS220, RBMXL1, NOP16, RADX, TOPBP1, CNOT1, BRCC3, DHX40, NXF1, SON, AP2M1, POLR1B, RDH5, TBC1D4, DHFR, RBM3, TUBGCP2, SLC27A3, CWF19L1, STEEP1, ZNF326, MSTO1, RAB3GAP1, SEC16A, COPB1, MRPL21, RBM15, WDR93, GFPT1, RAB29, COPB2, HSD17B12, IARS2, ACOX1, PABPC1, PAK1IP1, ACTG1, GRWD1, RHEB, MRPS18B, HEATR5B, SEC24C, LRBA, CSNK1A1, SRRM2, IDH3G, VIT, EMC1, ADAR, RPP40, TASOR2, LUC7L2, DAP3, GBE1, RBM15B, ATXN2, LRCH3, RAB12, ABCE1, UBR4, SEC61B, RPL37A, IMPDH2, SPG21, HNRNPL, TBL3, TRO, PNO1, WDR59, EML4, SNRNP27, FLII, GNPAT, DCAF15, RNF14, RSRC1, PI4KA, GTPBP2, TOR3A, GFPT2, MEMO1, RMP64, POLR1C, WDR11, ALKBH7, ARHGEF12, DDX24, RPS27A, NUP205, CFAP298, RPL32, PSMB6, CNOT6, CDC40, AGO2, SKI, WDR82, MKLN1, PPP4R3B, DYNC1H1, EIF3D, POLR1E, DDX54, PGS1, MCM3, NUP42, FAIM, STT3A, SRPK1, SBNO1, HERC5, MTG1, RPL27, PTER, USP34, DHX16, NT5C2, CCDC71L, EXOC6, MRPL45, SMARCAD1, CTSD, PDPR, KLHL9, TRIP6, MRPL44, DYNC2H1, WDR3, MCM5, RACK1, FOCAD, RPLP2, WDR37, SMPD4, ASCC3, RCC1, GTPBP10, GOPC, DNAJC10, ARL6IP4, NCKAP1, PRKAA1, DHX57, WDR76, MTMR1, PRSS1, TLCD3A, GET4, HSDL1, GCN1, PNPT1, ERN1, SMG8, IMPDH1, INTS1, NUDT19, DHX37, DDX17, IGFBP5, KIFBP, NISCH, RIPK1, RRP7A, LIMS1, NACC2
Column: oc5c00520_si_002.xlsx-Tab2_BL_vs_Spatial_reference-Unnamed_1

Paper: PMC12464768 (part 1 of 3)
